Paper: PMC12299168
Source: Rummagene, which extracts columns of genes from supplementary tables. Genes are given as human symbols even where the study used another organism, and not in the table's order.

Column: pharmaceutics-17-00806.nxml-Table_1-Formulation
Genes (5): F5, F7, ATP5PF, F2, F3
